Paper: PMC9376779
Gene lists read by software from the paper's tables and supplementary files (Rummagene). Names were converted to human gene symbols, whatever the organism studied; row order is not kept.

Column: WJH-14-1382.nxml--Unnamed_0
Caption: We were able to extract approximately **2**  Summary of the list genes that are the most upregulated and downregulated in our meta-analysis of non-alcoholic fatty liver disease and non-alcoholic steatohepatitis liver samples compared to healthy controlsMT1LCYR61FOSBIGFBP2FOSCAPZA3CSRNP1PCDHB19PNicotinamide phosphoribosyltransferaseRASD1
Genes (6): MEP1B PEG10 HMGCR SUCO ZNG1E TMEM154

Column: WJH-14-1382.nxml--Unnamed_2
Genes (7): MROH2A ABHD1 FNDC5 CYP7A1 IL13RA2 BBOX1 TAF4B

Column: WJH-14-1382.nxml--Unnamed_4
Genes (9): NR4A2 PER3 P4HA1 IGFBP2 GPR88 CENPO SHBG CYP1A1 TSPAN13

Column: WJH-14-1382.nxml--Unnamed_6
Genes (7): CSRNP1 IGFBP2 CAPZA3 RASD1 CCN1 FOSB FOS
